Gene lists read by software from the paper's tables and supplementary files (Rummagene). Names were converted to human gene symbols, whatever the organism studied; row order is not kept.

Genes (11): BAG3, DES, DSP, FLNC, LMNA, MYH7, RBM20, SCN5A, TNNC1, TNNT2, TTN
Column: cimb-48-00060.nxml-Table_2-Gene

Genes (8): ACTC1, FLNC, MYBPC3, MYH7, PLN, TNNI3, TNNT2, TPM1
Column: cimb-48-00060.nxml-Table_3-Gene

Genes (10): ACTC1, BAG3, DES, FLNC, LMNA, MYBPC3, MYH7, PLN, TNNI3, TNNT2
Column: cimb-48-00060.nxml-Table_4-Gene

Genes (7): DSC2, DSG2, DSP, FLNC, JUP, LMNA, PKP2
Column: cimb-48-00060.nxml-Table_5-Gene

Genes (10): ACTC1, DES, FLNC, HCN4, LMNA, MIB1, MYBPC3, MYH7, TNNI3, TNNT2
Column: cimb-48-00060.nxml-Table_6-Gene

Paper: PMC12840512
